Source: Rummagene, which extracts columns of genes from supplementary tables. Genes are given as human symbols even where the study used another organism, and not in the table's order.

Genes (320): ABHD3 ABR ACAP2 ACSL1 ADAM9 AFF1 AGFG1 AGTPBP1 AKAP10 ALOX5 ANAPC16 ANKRD12 ANP32A AOPEP AP3B1 APBB1IP APOE APOO ARAP1 ARAP2 ARHGAP26 ARHGEF10L ARID3A ARL8B ARRB2 ATM ATP11A ATP11B ATP6V1B2 ATP6V1C1 BNIP3L C1QA C1QB C1QC C1orf162 C9orf72 CAB39 CAP1 CAPZA1 CAPZA2 CCDC88A CD163 CD44 CD53 CD55 CEBPB CELF1 CELF2 CEMIP2 CEP170 CEP350 CERT1 CHD7 CHST11 CHST15 CMTM7 COLGALT1 COP1 CPNE8 CR1 CSF3R CTSB CTSH CTTNBP2 CYRIB CYTH1 CYTIP DARS1 DDIT4 DENND1A DENND3 DENND4A DENND4C DENND5A DIAPH2 DICER1 DMXL2 DNAAF9 DNAJC13 DNAJC5 DNM2 DOCK11 DOCK2 DOCK4 DOCK8 DPYD DRAM1 DRAM2 E2F3 EAF2 EIF4G3 ELL ELL2 ENO1 EPB41L3 ETNK1 EYA3 FAM13A FAM20A FBXO42 FBXW7 FCGR2A FCHO2 FGD2 FGD4 FMN1 FMNL1 FNDC3A FNIP2 FTH1 GAPDH GNAI2 GPNMB GRB2 GRK3 GRN H2AC6 HAVCR2 HCK HCLS1 HELZ HERC4 HIF1A HK1 HLA-B HPCAL1 HSD17B12 HSD17B4 HSP90AA1 IGF2R IL17RA INO80D IRAK3 ITGAM JAZF1 KANSL1 KCNAB2 KCNE1 KCNMA1 KCNQ1 KDM2A KDM4C KIF13B KLF6 KLHL2 KMT2C KYNU LAPTM5 LCP1 LCP2 LIMD1 LINGO1 LITAF LRP1 LRRC37A3 LRRFIP1 LY86 LYN MACROH2A1 MAP2K1 MAP3K8 MARCO MBP MCTP1 MERTK MFSD1 MGAT1 MKNK1 MORC3 MRTFA MS4A6A MT-ATP6 MT-CO1 MT-CO2 MT-CO3 MT-CYB MT-ND1 MT-ND2 MT-ND3 MT-ND4 MT-ND5 MTMR3 NAIP NAMPT NBPF19 NCKAP1L NHSL1 NIPBL NLK NPC2 NPL NSF NSFL1C NSMAF NT5C2 NUMB P4HA1 PCNX1 PDE4B PDE4DIP PDPK1 PDXK PGK1 PGS1 PIAS1 PIK3CB PIK3R5 PILRA PKM PLCG2 PLIN2 PMP22 PPARD PRKCB PRKCD PSAP PSEN1 PTK2B PTPN12 PTPN18 PTPRE PTPRJ PYGL QKI RAB10 RAB14 RAB1A RAB20 RAP1A RAP1B RAPGEF1 RASA2 RASGEF1B RASSF2 RBM47 RBMS1 RBPJ RCOR1 RELCH RESF1 RHBDF2 RHOQ RLF RNASE1 RNF13 RNF130 RNF145 RNF149 RREB1 RUBCNL SAMSN1 SDCBP SDCCAG8 SEPTIN7 SEPTIN9 SH3BP2 SH3PXD2B SHTN1 SKAP2 SLC11A1 SLC11A2 SLC1A3 SLC26A3 SLC2A3 SLC2A9 SLC39A11 SLC49A4 SLC7A7 SNAP23 SNX27 SNX3 SNX9 SPI1 SPTLC2 SSH2 ST7 ST8SIA4 STAB1 STK10 STK38 STK4 SUSD1 SYK TANC2 TAOK1 TAOK3 TASOR TASOR2 TBC1D14 TBC1D16 TBC1D2 TBC1D5 TBXAS1 TEC TGFBI THRB TLR2 TMEM51 TMTC2 TNFAIP8 TNFRSF1B TRPS1 TTYH3 UBA6 UBASH3B UBXN2B UGP2 USP15 VAV1 VAV3 VMP1 VPS26A VPS8 VSIG4 WASHC1 WDFY3 ZCCHC2 ZFP36L1 ZNF292 ZNF438
Column: ACEL-25-e70288-s001.xlsx-Old_vs_Middle_up_DEG-Mac_CD163

Genes (351): ACACA ACSM1 ACTB ACTG1 ADAM12 ADAMTS5 ADGRL2 AFF3 AHNAK AIG1 ALCAM ANK2 ANKHD1 ANKRD36 ANKRD36B ANKRD36C ANKUB1 AOPEP APLP2 AR ARGLU1 ARHGEF28 ARMCX4 ARMH4 ASAP1 ASB3 ASXL3 ATF7 ATRNL1 ATXN1 AUTS2 BBS9 BICD1 BMERB1 BMPR1B BST2 BTD BTF3 CACHD1 CALD1 CALM2 CAV1 CBR4 CCBE1 CCDC171 CCDC3 CCDC50 CCNL2 CD22 CD302 CD46 CD47 CD63 CD81 CDH11 CDON CEP192 CERT1 CGGBP1 CHD2 CHD6 CHL1 CIRBP CLDN11 CLMP CLNS1A CNTN1 COA1 COL12A1 COL16A1 COL1A1 COL1A2 COL3A1 COL6A1 CPQ CRLF3 CSRNP3 CTIF CTNNA3 CTNNAL1 CTNND1 DAPK1 DCBLD2 DDX5 DECR1 DENND2B DENND5B DISC1 DLG2 DNAH14 DNM3 DOCK5 DOP1A DPF3 DPH6 DPYSL3 DSE DST DSTN ECM2 EDNRA EEF1A1 EEF1G EHBP1 EIF1 EIF3E EIF4A2 EML5 ENAH ERRFI1 ESR2 EXT1 FAM227B FAM228B FARP1 FAU FBXL13 FBXL7 FCHSD2 FILIP1L FIP1L1 FN1 FNIP1 FOS FRMD4B FTH1 FTL FUS GALNT10 GASK1B GATA4 GATAD1 GLI2 GLI3 GLRX GOLGA8A GOLGA8B GOLGB1 GPC6 GSE1 GSN H3-3A H3-3B HMGB1 HMGN3 HNRNPA1 HNRNPC HNRNPDL HNRNPR HSP90AB1 HSP90B1 HSPD1 HTRA1 IFNGR2 IL1RAPL1 ITGA9 ITGB1 ITGB8 ITM2B JUN KALRN KANK2 KCNIP4 KCNMB2 KLF12 KLHDC8A LAPTM4A LGALS1 LGR4 LRRTM3 LSAMP LTBP4 LUC7L2 LUC7L3 MAGI1 MAK MAML3 MAOB MAPK8 MBOAT2 ME3 MEF2C MGMT MGST3 MICAL3 MRTFA MSH3 MTAP MYH10 MYO10 NAALADL2 NACA NALF1 NASP NAV3 NCALD NCKAP5 NCOR2 NECTIN3 NINL NPHP3 NPM1 NR2F2 NRIP1 NRK NRP1 NRP2 NUCLEOLIN OSBPL1A OSBPL3 P3H2 PAWR PCDH11X PCED1B PCMTD1 PDE5A PDGFC PDGFRA PEG3 PER3 PFDN5 PGR PHACTR2 PHF14 PKNOX2 PLD1 PNISR PNN POLR2J3 PPARG PPP1R12B PPP1R9A PRDM5 PRH1 PRKACB PRPF40B PRPF8 PRSS23 PSIP1 PTMA PUM3 PWWP3A RAB11A RABGEF1 RACK1 RAD50 RALGAPA2 RAPGEF6 RASA1 RASGRF2 RBM25 RBMS3 RBMX RBP1 RDX RESF1 RIN2 RNF169 RNF213 ROBO2 ROR1 RYR2 S100A6 SCD5 SECISBP2 SELENOP SEMA3C SEMA6D SEPTIN2 SEPTIN7 SERINC5 SERP1 SERPINE2 SFPQ SGCD SGCE SH3BGRL SHOC1 SIGLEC11 SKP1 SLC60A2 SLC6A6 SMAD4 SMOC2 SMS SNRNP70 SON SORBS2 SOX4 SP100 SPARC SPECC1 SPECC1L SPON1 SRPX2 SRRM1 SRRM2 SRSF11 SRSF3 SRSF5 SRSF7 ST3GAL3 STAU2 STK33 STX16 SYNPO2 SYT1 TAFA2 TASOR TCEAL4 TCF25 TENM4 THUMPD1 TLE4 TMEM14B TMSB10 TMSB4X TNS3 TNXB TOMM7 TPT1 TRERF1 TRIM24 TRMT11 TSPAN5 TTC3 TTC8 TTLL3 TVP23C UACA UBA52 UBE2E3 UBXN8 VIM VSTM4 WLS XAF1 XRCC5 ZBTB46 ZEB2 ZFPM2 ZMIZ1 ZNF280D ZNF521 ZNF565 ZNF626 ZNF704 ZNF827 ZNF98 ZRANB2 ZRANB3
Column: ACEL-25-e70288-s001.xlsx-Old_vs_Middle_down_DEG-SC_DCN

Genes (51): ACSM1 ADAMTS12 ANKUB1 AOPEP ARHGAP26 ATP13A3 AUTS2 C2CD2 CMTM8 DHCR24 DNAJB1 EGR1 FILIP1L FOS FOSB GPC6 GRAMD1B GREB1 GSE1 GSTA1 HMGCS1 HSP90AA1 HSPA1A HSPA8 HSPE1 IGF1R IL1RAPL1 JUN KCNIP4 LEMD1 MAP3K15 MYH11 NCALD NCOR2 NDFIP1 NR4A1 PDE5A PEG3 PPP1R15A RPH3AL SIGLEC11 SLC6A6 SLC8B1 SPATA13 SRRM2 STRADB THUMPD1 TNXB TTC8 TTN ZNF431
Column: ACEL-25-e70288-s001.xlsx-Old_vs_Middle_down_DEG-TC_STAR

Genes (635): ABCA10 ABCA6 ABCA8 ABO ACSM1 ACSM3 ACSS3 ACYP2 ADAM12 ADCY9 ADD3 AFF3 AGAP1 AGPAT4 AHDC1 AHNAK AKAP12 AKAP13 ALCAM ALDH7A1 AMMECR1 AMZ1 ANK2 ANK3 ANKH ANKRD11 ANKRD36B ANKUB1 ANO6 ANTXR1 ANTXR2 AOPEP APPL2 AR ARHGAP10 ARHGAP18 ARHGAP21 ARHGAP32 ARHGAP6 ARHGEF28 ARID1A ARMC9 ASB3 ATP2B4 ATRNL1 ATXN1 ATXN10 ATXN7 ATXN7L1 AUTS2 BACH1 BACH2 BBX BCL2 BCL2L14 BICC1 BICD1 BMPR1A BMPR1B BNC2 BNIP3L BOC BTD C1S C7 CACNA2D1 CACNB2 CALD1 CALM2 CAPZB CARS2 CBR4 CC2D2A CCBE1 CCDC171 CCDC7 CCDC91 CCNL2 CD22 CD302 CDH11 CDH2 CDK14 CDK5RAP2 CDKL1 CDON CDRT4 CELF2 CEMIP CENPP CEP164 CEP85L CERS6 CFH CGGBP1 CHD2 CHD6 CHL1 CHRM3 CHST15 CLDN11 CLMP CLSTN2 CNNM2 CNTN1 COL12A1 COL18A1 COL1A1 COL1A2 COL3A1 COL4A2 COL5A1 COL5A2 COL6A1 COL6A2 COL6A3 COX20 CPED1 CPQ CREB3L2 CRLF3 CRMP1 CRTC3 CSRNP3 CTBP2 CTDSPL CTIF CTNNA3 CUL4A DAB2IP DAPK1 DCBLD2 DCN DDR2 DDX5 DENND2A DENND2B DENND5B DEPTOR DHRSX DIP2C DISC1 DLC1 DLG2 DMD DNAH14 DNAJA1 DNAJC2 DNAJC9 DNASE1 DNMT3A DOCK1 DOCK10 DOCK5 DOCK7 DPF3 DPYSL3 DRC9 DSCAML1 DSE DST DYNC2H1 ECHDC2 ECM2 EDNRA EEF1G EEF2 EFCAB13 EFHC1 EGFR EGR1 EHBP1 EHMT1 EIF2AK2 EIF4G2 EIF5 ELOVL5 EMC3 EML5 ENAH EP400 EPB41L2 EPHA6 EPS8 ERI3 ERRFI1 ESR1 ESR2 EXT1 FAM114A1 FAM227B FAM53B FARP1 FBN1 FBXL13 FBXL7 FBXO32 FBXW4 FGD4 FHIT FHL2 FIGN FILIP1L FLRT2 FMNL3 FNDC3B FNIP1 FOS FOSB FOXN3 FOXO1 FOXO3 FOXP2 FRMD4B FTO GAB2 GAK GALNT10 GALNT11 GALNT17 GALNT7 GASK1B GATA4 GATA6 GGA2 GHR GLI2 GLI3 GLIS3 GLRX GNA12 GNAI1 GOLGA8A GOLGA8B GPC6 GPSM2 GRAMD1B GRAMD2B GREB1 GREB1L GSE1 GTF2IRD2B HDAC4 HDLBP HERC6 HIVEP3 HNRNPD HNRNPU HS3ST1 HSDL2 HSP90AB1 HSPA8 HSPD1 HSPE1 HTRA1 IFI44L IFNGR2 IGF1R IGF2R IGFBP5 IL1RAPL1 ILF3 INSYN2A ITPR1 JAM3 JAZF1 JMY JUN JUND KANK2 KANSL1L KAT6B KAZN KCND2 KCNIP4 KCNMA1 KCNMB2 KCNT2 KDM1A KDM4B KIAA1958 KIDINS220 KIF16B KIRREL1 KIZ KLF12 KLHDC2 KLHDC8A KLHL28 KLHL4 LAMA2 LARGE1 LDLR LGALS1 LGR4 LHFPL2 LMNA LPP LRIG1 LRMDA LRP1 LRRTM3 LSAMP LTBP4 LUC7L3 MACROD2 MAGED1 MAGI2 MAK MAML3 MAOB MAP2K4 MAP3K20 MAP3K5 MAP4K4 MAPK10 MARK4 MAST4 MATN2 MAX MCC MCM9 ME3 MEIS1 MGAT5 MGMT MICAL3 MITF MLXIP MMP24 MMS19 MOB3B MORF4L2 MRTFA MSH2 MSH6 MSI2 MVB12B MYH10 MYH11 MYLK MYO10 MYO15B MYO1B MYO6 NAALADL2 NALF1 NAP1L1 NAP1L4 NAV2 NAV3 NCALD NCAM1 NCK2 NCKAP5 NCOA2 NCOR2 NDUFA10 NECTIN3 NEGR1 NEO1 NFIX NIN NINL NIPAL2 NLGN1 NLGN4X NMT1 NOTCH2 NR2F2 NR4A1 NRG2 NRP2 OSBPL3 OSBPL9 P3H2 PACSIN2 PALLD PARD3 PARD3B PARVA PAWR PAXBP1 PBX3 PCDH11X PCGF3 PCSK5 PDE5A PDE7A PDE8A PDGFD PDGFRA PDXDC1 PDZD2 PDZRN3 PDZRN4 PEG3 PELI2 PER1 PER3 PFKFB3 PGR PID1 PIK3R1 PITPNM2 PKNOX2 PLA2G5 PLA2R1 PLCL1 PLCL2 PLD1 PLEKHA5 PLEKHH2 PLXNA2 PNISR PPARA PPARG PPFIA1 PPFIBP1 PPM1K PPP1R12B PPP1R15A PPP2CB PPP2R2D PRDM2 PRICKLE2 PRKAG2 PRKCA PRKCE PRKG1 PRPF40B PRSS48 PSD3 PSMA3 PTCD3 PTPN13 PTPN21 PTPRD PTPRS PWWP3A PWWP3B PXDN QTMAN RAB11A RAB8B RAD50 RALGPS2 RASA1 RBM33 RBP1 RBPMS RCL1 RESF1 RFTN1 RHBDD1 RHD RHOBTB3 RIGI RILPL1 RNF150 RNF169 RNF213 ROBO1 ROBO2 ROR1 ROR2 RORA RP1 RRBP1 RYR2 SCD5 SCN7A SDC2 SDK1 SEMA3C SEPTIN11 SEPTIN9 SERINC5 SESN1 SFPQ SGCD SGCE SGK1 SH3BP4 SH3D19 SH3PXD2A SH3PXD2B SHISA6 SHOC1 SHPRH SHROOM2 SIGLEC11 SIL1 SIMC1 SIPA1L2 SKI SLC12A2 SLC23A2 SLC24A3 SLC25A17 SLC25A36 SLC38A2 SLC40A1 SLC60A2 SLC6A6 SLC7A14 SLC9A9 SMAD3 SMARCA1 SMARCA4 SMC5 SMG6 SMOC2 SMS SMURF1 SNCAIP SND1 SNRNP70 SNX29 SOBP SOX4 SOX5 SPART SPATA13 SPDYE2 SPDYE3 SPECC1 SPIN1 SPRED1 SREBF2 SRPX2 SRRM2 SSBP2 SSBP3 ST3GAL4 STAT2 STIM1 STK17A STK33 STK39 STRADB STT3B STX18 STXBP5L SULF2 SUMF1 SVIL SYN3 SYNPO2 SYT1 SYTL4 TACR1 TAFA2 TAX1BP1 TBL1X TCEAL4 TCF25 TCF7L2 TCHP TEAD1 TENM4 THUMPD1 TIAM2 TIMP2 TLE4 TLN2 TMEM131L TMEM164 TMLHE TMSB10 TMSB4X TNRC18 TNS1 TNS3 TNXB TOMM7 TPM1 TPM2 TRERF1 TRIM24 TRIM44 TRIO TRMT11 TRPS1 TRRAP TSBP1 TSHZ1 TSHZ2 TSHZ3 TSPAN5 TSPAN9 TTC3 TTC7B TTC8 TTLL3 TTN TULP3 UBA52 UBE2E2 UBXN8 USP3 USP45 UST VGLL4 VSTM4 WASL WDFY2 WDR27 WDR73 WIPF3 WLS XAF1 XYLT1 YAP1 YWHAQ ZBTB16 ZC3H14 ZDHHC21 ZEB2 ZFHX3 ZFPM2 ZHX2 ZMIZ1 ZNF431 ZNF516 ZNF532 ZNF544 ZNF565 ZNF618 ZNF626 ZNF704 ZNF814 ZNF827 ZNF98 ZRANB3
Column: ACEL-25-e70288-s001.xlsx-Old_vs_Middle_down_DEG-EDC_VWF

Genes (56): ACTG1 ARGLU1 AUTS2 CALD1 CCBE1 CDH11 CDH13 CTNNA3 DDX5 EEF1A1 EFNA5 ERBB4 FBN1 FLRT2 FOS GOLGA8A GPC6 H3-3A HERC6 HSP90AA1 HSP90AB1 HSPA1A HSPD1 HSPE1 IFI44 IFI44L ITPRID2 KCNIP4 KITLG L3MBTL4 LDB2 LRMDA LUC7L3 MEIS2 MX1 NPAS3 PCDH11X PCMTD1 PDE3A PDE5A PPP1R15A PTMA ROR1 RORA RUNX1T1 SLC4A4 SOX5 SRRM2 STAT1 SULF1 SYT1 TENM4 TMSB4X TUBB UTRN XAF1
Column: ACEL-25-e70288-s001.xlsx-Old_vs_Middle_down_DEG-EDC_CLDN5

Genes (173): ACSM1 ADAM12 ADGRF5 ADGRL2 AFF3 AMZ1 ANK2 ANKRD36C ANKUB1 ANTXR1 AOPEP ARHGAP18 ARHGAP28 ASB3 ATF7 BCL2 BCL2L14 BICC1 BICD1 BMERB1 BMPR1B BNC2 BTD CACHD1 CACNA2D3 CALD1 CALM2 CC2D2A CCBE1 CCDC60 CDH11 CDK14 CDRT4 CEMIP CFAP54 COL1A1 COL1A2 COL3A1 COL5A2 COL6A3 COX20 CPED1 CRPPA CTNNA3 CYP46A1 DAB2 DDX39B DDX5 DIPK2B DISP1 DNAH14 DOCK10 DOP1A DPF3 DST DTNA EMID1 EML1 ETS2 EXT1 EYA1 FAU FILIP1L FIP1L1 FLRT2 FOS FRMD4A GABRG3 GATA4 GFOD1 GOLGA8A GPC6 GREB1 GRIA1 HDAC9 HYCC1 IFI27 IFI44 IFT80 INKA2 INSYN2A IQGAP2 ITGA9 JAG1 KAZN KCNIP4 KIF26B LAMA2 LDLRAD3 LRRC4C LUC7L2 MAP4K4 MAST4 MCC MRPS28 MRTFA MSI2 NAV3 NCAM1 NCKAP5 NCOR2 NIBAN1 NPHP3 NPNT NRG2 NRP1 PALM2AKAP2 PAQR3 PCDH7 PCSK5 PDE5A PDZRN3 PID1 PLCL2 PPP3R1 PRKCA PRORP PSD3 RANBP17 RAPGEF5 RASGRF2 RELCH RESF1 RHOBTB3 ROBO1 ROBO2 ROR1 RORA RTN1 SAMD5 SCD5 SEMA3C SEPTIN10 SEPTIN11 SEPTIN2 SEPTIN6 SEPTIN7 SEPTIN9 SGCD SH3PXD2A SHC1 SHOC1 SLC60A2 SLC9A9 SLFN5 SMARCE1 SMYD2 SORBS2 SOX5 SPARC SPATA13 SRPX2 ST3GAL3 STAB2 STAT1 STRADB STX16 SYNPO2 TAFA2 TASOR2 TBCEL TENM4 TIA1 TMSB4X TRIM5 TTLL3 TUG1 UNC5B VEPH1 XAF1 ZBTB7C ZEB2 ZNF37A
Column: ACEL-25-e70288-s001.xlsx-Old_vs_Middle_down_DEG-EDC_TFF3

Genes (300): ABCA10 ABLIM1 ABO ACSM1 ACSM3 ACTG1 ADAM12 ADAMTS12 ADGRL2 AFF3 ANK2 ANKHD1 ANKRD36B ANKUB1 AOPEP ARGLU1 ARHGEF28 ARMH4 ASB3 ATF7 ATRNL1 AUTS2 BBS9 BCL2L14 BICC1 BICD1 BMERB1 BMPR1B BNC2 BTD BTF3 C1QTNF7 C7 CACHD1 CALM2 CAV1 CAV2 CBR4 CC2D2A CCBE1 CD22 CD302 CDH11 CDH2 CDON CEMIP CERT1 CGGBP1 CHL1 CIRBP CLDN11 CLMP CNTN1 COL12A1 COL16A1 COL1A1 COL1A2 CRLF3 CSRNP3 CTNNA3 CTNNAL1 CTNND1 DAPK1 DECR1 DENND5B DEPTOR DISC1 DNAH14 DNM3 DOCK10 DOCK4 DOCK5 DOK6 DOP1A DPF3 DSCAML1 DSE ECM2 EEF1A1 EEF1G EGR1 EIF1 EMC3 EML5 ERRFI1 ESR1 ESR2 EXT1 FAM227B FAU FBXL13 FBXL7 FHL2 FILIP1L FIP1L1 FLRT2 FMNL2 FN1 FNIP1 FOS FOSB FOXO1 FRMD4B GAB2 GALNT10 GATA4 GLI2 GLI3 GLRX GNAI1 GOLGA8A GOLGA8B GPC6 GPSM2 GREB1 GREB1L GSE1 H3-3A H3-3B HMGB1 HNRNPA1 HS3ST1 HSP90AA1 HSP90AB1 HSP90B1 HSPA8 HSPD1 HSPE1 HTRA1 IFNGR2 IL1RAPL1 IL7 INSYN2A JUN JUND KAZN KCNIP4 KIAA1958 KLHDC8A KLHL28 KLHL4 LGALS1 LGR4 LHFPL2 LRMDA LRRTM3 LSAMP LTBP4 LUC7L2 LUC7L3 MAK MAML3 MBOAT2 MEF2C MRTFA MRTFB MSI2 MTAP MTERF4 MYH10 MYO10 NAALADL2 NACA NALF1 NASP NAV3 NCALD NCKAP5 NLGN4X NPM1 NR3C2 NR4A1 NRP1 NRP2 P3H2 PCDH11X PDE7B PDGFC PDGFRA PDZD2 PEG3 PGR PID1 PKNOX2 PLCL1 PLD1 PLXDC2 PLXNA2 POLR2J3 PPARG PPFIBP1 PPP1R15A PPP2CB PPP3R1 PRH1 PRKCA PRPF40B PRSS23 PSD3 PTMA PWWP3A PWWP3B RAB11A RABGEF1 RAD50 RALGAPA2 RAPGEF6 RAPH1 RASGRF2 RBMS3 RBP1 RDX RESF1 RHD RIN2 RNF169 ROBO1 ROBO2 SARNP SCD5 SCN7A SECISBP2 SELENOP SEMA3C SEPTIN11 SEPTIN2 SEPTIN7 SERINC5 SERP1 SFMBT2 SFPQ SGCD SGCE SGK1 SHOC1 SIGLEC11 SIPA1L2 SLC60A2 SLC6A6 SMS SNED1 SOBP SOX4 SPARC SPECC1L SRPX2 SRRM2 SRSF11 SRSF5 ST3GAL3 STAMBPL1 STIM2 STK17A STK33 STX16 STXBP5L SULF2 SYT1 SYTL4 TAFA2 TASOR2 TBC1D4 TCEAL4 TCF4 TENM4 THUMPD1 TLE4 TMEM14B TMSB10 TMSB4X TNS3 TNXB TPT1 TRERF1 TRIM13 TRIM24 TRMT11 TSHZ1 TSHZ2 TSPAN5 TTC8 TTLL3 TTN TVP23C UBA52 UBXN8 URI1 USP3 VIM VSTM4 WLS XAF1 ZBTB46 ZFPM2 ZNF431 ZNF521 ZNF544 ZNF565 ZNF98 ZSWIM5
Column: ACEL-25-e70288-s001.xlsx-Old_vs_Middle_down_DEG-SMC_TAGLN

Genes (322): ACO1 ACSM1 ACTG1 ADAM12 ADIRF AFAP1 AFF3 AHNAK AHR ALK ANGPT2 ANKHD1 ANKRD36B ANKUB1 ANTXR1 AOPEP AP3S2 ARGLU1 ARHGAP18 ARHGAP23 ARHGAP6 ARHGEF10 ARNT2 ASB3 ATF7 ATRNL1 BACH1 BCL2L14 BICC1 BICDL1 BMERB1 BST2 BTD C3 C7 CACNA1C CACNA2D3 CACNB2 CALB2 CALD1 CALM2 CAMK1D CC2D2A CCBE1 CD302 CDH11 CDH3 CDON CFH CFI CIRBP CLEC16A CLIC5 COL12A1 COL1A1 COL1A2 COL4A2 COL5A1 COL6A1 COL6A3 COL8A1 COMMD6 COX7C CPED1 CRLF3 CRMP1 CTIF CTNNA3 CTNND1 DAB2 DCAF8 DDX39B DDX5 DIPK1A DISP1 DLG2 DLGAP2 DMD DNAJC2 DOCK10 DOCK11 DOP1A DPYSL3 DRC9 DSCAML1 DST DSTN EBF1 EEF1A1 EEF1G EEF2 EFNA5 EGR1 EIF1 EIF4A1 EMC3 EML5 ENG ENO4 EPCIP EPS8 EPSTI1 ESR2 FAU FBN1 FBXL13 FERMT1 FHL2 FIGN FILIP1L FIP1L1 FLRT2 FNIP1 FOS FOXO1 FRAS1 FRMD4B FTL GADL1 GALNT14 GALNT18 GALNT9 GFPT2 GLI2 GOLGA8A GOLGA8B GPSM2 GREB1 GREB1L GRIK1 GRIK2 GSE1 H3-3A H3-3B HDDC2 HEG1 HIVEP3 HSPA1A HSPA8 HSPE1 HTRA1 IFI27 IFI6 IFITM3 IFNAR2 IGFBP2 IL16 IL18 IL6ST INPP4B INSYN2A ITPR1 JUN JUNB JUND KANK2 KCNIP4 KCNMB2 KCNT2 KCTD8 KIF5B KLHDC8A KLHL29 KNDC1 KRT18 KRT19 LAMA4 LGALS1 LHFPL6 LRP1 LRRTM3 LUC7L2 LUC7L3 MACF1 MAK MCC MEDAG MIF MINDY4 MMP24 MRPL20 MRTFA MRTFB MSRB3 MT2A MTAP MTFR1 MYLK NACA NALF1 NAV2 NCOR2 NEBL NFASC NFKBIZ NME2 NNMT NPHP3 NR4A1 NRP2 NSD3 OGN PARD3B PARVA PCBP3 PDE5A PDE7A PDE8B PDGFRA PDZD2 PDZRN3 PDZRN4 PFDN5 PID1 PLCE1 PLCXD3 PLD1 PLXNA2 PLXNA4 PLXNC1 PPP1R15A PRG4 PRH1 PRICKLE2 PRKCA PRKG1 PROCR PRSS23 PSD3 PTGIS PTMA PTPRE PTPRF PWWP3A RAB11A RABGEF1 RAD50 RAPGEF6 RAPH1 RARRES1 RASGRF2 RBFOX1 RBMS3 RBP1 RDX RESF1 RGS22 RHD RHOBTB3 ROR2 RPA3 RYR2 S100A10 S100A6 SEMA5A SEMA6D SEPTIN10 SEPTIN2 SEPTIN7 SEPTIN9 SFPQ SH3RF1 SHB SHOC1 SIPA1L2 SLC39A8 SLC60A2 SLC9A9 SLCO3A1 SLIRP SMAD3 SMARCD3 SMOC2 SNCAIP SOD2 SPATA1 SPDYE3 SPECC1L SPIRE1 SRPX2 SRRM2 SSBP3 ST3GAL1 ST3GAL3 STAT1 STK17A STX16 SULF1 SULF2 SVEP1 SYT1 SYTL4 TAFA2 TASOR TASOR2 THUMPD1 TIMP2 TJP2 TMEFF2 TMEM14B TMEM266 TMSB10 TMSB4X TOMM7 TOX TPM1 TRMT11 TSBP1 TSHZ3 TSPAN5 TSPAN9 TTN TUG1 TVP23C UBA52 VMP1 XAF1 ZMIZ1 ZNF544 ZNF565 ZNF626 ZNF655
Column: ACEL-25-e70288-s001.xlsx-Old_vs_Middle_down_DEG-EpiC_IGFBP6

Genes (480): A2M AAMDC ABCA10 ABLIM1 ACACB ACSM1 ACSM3 ACTA2 ADAM12 ADAMTS9 ADGRL2 AFF3 AGAP1 ALDH7A1 AMZ1 ANGPT2 ANGPTL1 ANK2 ANKHD1 ANKRD36B ANKUB1 ANTXR1 AOPEP AP4S1 APBB2 ARHGAP10 ARHGAP6 ARHGEF28 ARMCX4 ARMH4 ARNT2 ASB3 ATF7 ATP8B1 ATRNL1 ATXN7 AUTS2 BCL2L14 BICC1 BICD1 BMERB1 BMP6 BMPR1B BNC2 BTD C11orf65 C1QTNF7 C7 CACHD1 CACNA1C CACNB2 CALD1 CALM2 CAMSAP2 CARHSP1 CAV2 CBR4 CC2D2A CCBE1 CCDC3 CD22 CD302 CDH11 CDKL1 CDRT4 CEMIP CENPP CEP112 CERT1 CFH CGGBP1 CHL1 CHURC1 CIRBP CLDN11 CLMP CNKSR3 CNTN1 CNTNAP2 COL12A1 COL14A1 COL1A1 COL1A2 COL3A1 COL5A1 COL5A2 COL6A1 COL6A3 COX20 CPED1 CRAMP1 CRMP1 CSNK1G1 CSRNP3 CSTPP1 CTIF CTNNA3 CTNNAL1 CTNND1 CTTN CYSTM1 DAB1 DAPK1 DCAF8 DCBLD2 DCN DDR2 DDX39B DDX5 DENND2A DENND2B DENND5B DEPDC5 DEPTOR DIP2C DIPK1A DLC1 DLG2 DMD DNAH14 DNAJC2 DNM3 DOCK1 DOCK4 DOK6 DOP1A DPF3 DPYSL3 DRC9 DSE DST DUOX1 EBF1 ECHDC2 ECM2 EEF1AKMT2 EEF1G EFCAB13 EGFR EGR1 EHBP1 EIF1 EIF4A1 EMC3 EML5 ENAH ENG EPB41L2 EPS8 ERRFI1 ESR1 ESR2 EXT1 FAM114A1 FAM227B FAM53B FARP1 FAU FAXDC2 FBXL13 FBXL7 FERMT2 FGD4 FHL2 FILIP1L FIP1L1 FLRT2 FMNL2 FN1 FNIP1 FOS FOSB FOXO3 FRMD4B FTL GAB2 GALM GALNT17 GASK1B GATA4 GHR GLI2 GLI3 GLIS3 GLRX GMPR GNA14 GOLGA8A GOLGA8B GPC6 GPSM2 GREB1 GREB1L GSE1 GTF2IRD2B H3-3A HEATR5A HLF HS3ST1 HSDL2 HSPE1 IFNGR2 IGF1R IGFBP2 IL1RAPL1 IL7 ILRUN INKA2 INSYN2A ITGA9 ITSN1 JUN KALRN KANK2 KANSL1L KAZN KCND2 KCNIP4 KCNMA1 KCNMB2 KCNT2 KIAA1217 KIAA1958 KIRREL1 KLHDC8A KLHL28 KLHL29 KLHL4 LAMA2 LDLRAD3 LGR4 LHFPL6 LMOD1 LRMDA LRP1 LRRTM3 LSAMP LUC7L2 MAGI1 MAGI2 MAK MAML3 MAP3K13 MCC ME3 MEF2C MEIS2 MITF MLXIP MMP24 MOB3B MRTFA MRTFB MSH6 MSRB3 MTAP MTERF4 MTFR1 MTG1 MTHFD1L MYH10 MYH11 MYLK MYO10 MYO15B MYRIP NAALADL2 NACA NALF1 NAV2 NAV3 NCKAP5 NCOR2 NEGR1 NFASC NFIA NIBAN1 NINL NLGN1 NLGN4X NPAS3 NR4A1 NRP1 NRP2 OPRM1 OSBPL1A P3H2 PALLD PAPSS2 PARD3 PARD3B PARVA PAWR PBX1 PCDH7 PCSK5 PDE5A PDGFC PDGFRA PDZD2 PDZRN3 PEG3 PER3 PGR PHACTR3 PID1 PKNOX2 PLCL1 PLCXD3 PLD1 PLEKHA5 PLXDC2 POLE2 POLR2J3 PPARG PPFIBP1 PPP1R10 PPP1R15A PPP2CB PPP2R3A PPP3R1 PRH1 PRICKLE2 PRKG1 PRKN PROCR PRPF40B PRSS23 PSD3 PTK2 PTPN13 PTPN21 PTPRG PTPRS PWWP3A PWWP3B RAB11A RABGEF1 RAD50 RAPGEF6 RAPH1 RASAL2 RBFOX2 RBM27 RBMS3 RBP1 RBPMS RDX RELCH RESF1 RGL1 RHD RHOBTB3 RIN2 RMDN1 RNF169 ROBO1 ROBO2 ROR1 RPA3 RPP38 RUNX2 RYR2 SARNP SBF2 SCARB1 SCD5 SDC2 SEC14L2 SEMA3C SEPTIN2 SEPTIN6 SEPTIN7 SEPTIN9 SERPINE1 SGCD SGCE SGK1 SH3D19 SH3PXD2A SHISA6 SHOC1 SIGLEC11 SLC16A9 SLC60A2 SLC6A6 SLC7A14 SLIRP SMIM7 SMOC2 SMS SNED1 SOD2 SOX5 SPARC SPATA13 SPDYE2 SPECC1 SPECC1L SPON1 SPTBN1 SRGAP1 SRPX2 SRRM2 SSBP3 ST3GAL3 ST3GAL4 STARD13 STK33 STX16 SULF2 SVIL SYNPO2 SYT1 SYTL4 TACR1 TAFA2 TANC1 TASOR TASOR2 TBC1D4 TCF4 TCF7L1 TCF7L2 TCHP TEAD1 TENM4 THSD7A THUMPD1 TLN2 TMEM14B TMSB4X TNS1 TNS3 TNXB TPM1 TPM2 TPST1 TRIM5 TRIO TRMT11 TSBP1 TSHZ2 TSHZ3 TSPAN9 TTC19 TTC28 TTC7B TTC8 TTLL3 TTN TUG1 TVP23C UACA UBE2W UBXN8 UQCC5 VSTM4 WDR12 WIPF3 WLS WWTR1 XAF1 XRRA1 YAP1 ZBTB16 ZBTB46 ZFPM2 ZMIZ1 ZNF462 ZNF506 ZNF521 ZNF544 ZNF565 ZNF608 ZNF626 ZNF704 ZNF814 ZNF98 ZRANB3
Column: ACEL-25-e70288-s001.xlsx-Old_vs_Middle_down_DEG-T_CD2

Genes (285): ABCA10 ABI2 ABLIM1 ACSM1 ACSM3 ADAM12 ADAMTS12 ADAMTS9 ADGRL2 AFF3 AMZ1 ANGPT2 ANK2 ANKHD1 ANKRD36B ANKUB1 AOPEP APBB2 ARGLU1 ARHGEF28 ARNT2 ASB3 ATF7 ATP8B1 ATRNL1 AUTS2 BCL2L14 BICC1 BICD1 BMERB1 BMPR1B BNC2 BTD C11orf65 C7 CACHD1 CACNA2D3 CACNB2 CALD1 CALM2 CARMIL1 CBR4 CC2D2A CCBE1 CCDC200 CD22 CD302 CDH11 CDRT4 CEMIP CFH CGGBP1 CHL1 CIRBP CLDN11 CLMP CNTNAP2 COL12A1 COL1A1 COL1A2 COL5A1 COL6A3 CRAMP1 CRLF3 CRMP1 CSRNP3 CTNNA3 CTTN DAB2 DAPK1 DDX39B DENND5B DLG2 DMD DNAH14 DOK6 DPYSL3 ECHDC2 ECM2 EEF1AKMT2 EEF1G EFNA5 EGFR EGR1 EMC3 EML5 ENAH ENO4 EPSTI1 ESR2 EVL EXT1 FAM227B FAM53B FBXL13 FBXL7 FHL2 FILIP1L FIP1L1 FLRT2 FNIP1 FOS FOSB FOXO1 GASK1B GATA4 GLI2 GLRX GOLGA8B GPC6 GPSM2 GREB1 GREB1L GSE1 HERC6 HSDL2 HSPA8 HSPD1 HSPE1 HTRA1 IFI44L IFNAR2 IGF1 IGF1R IGFBP2 IL1RAPL1 INKA2 INSYN2A INSYN2B JAK1 JUN KALRN KANSL1L KAZN KCNIP4 KCNMB2 KCNT2 KLHDC8A KLHL29 LHFPL6 LMOD1 LRRC8D LRRTM3 LUC7L2 MAGI1 MAGI2 MAK MAST4 MMP24 MRTFA MS4A7 MSI2 MX2 MYH10 MYLK MYO10 NAALADL2 NALF1 NAV2 NAV3 NCALD NDUFB9 NFASC NFIB NLGN1 NR4A1 NRP1 P3H2 PALLD PAQR3 PARD3 PARD3B PAWR PBX1 PCDH11X PCDH7 PCSK5 PDE5A PDGFRA PDZRN3 PEG3 PELI2 PER3 PGR PID1 PKNOX2 PLCL1 PLCXD3 POLR2J3 PPFIBP1 PPP1R15A PPP3R1 PRH1 PROCR PRSS23 PTPRG PTPRK PWWP3A PWWP3B RAB11A RABGEF1 RAD50 RAPGEF6 RBFOX2 RBMS3 RBP1 RBPMS RESF1 RFTN1 RHD RNF150 ROBO1 ROBO2 ROR1 RORA RPA3 RYR2 SCD5 SEC14L2 SEPTIN2 SEPTIN7 SEPTIN9 SERPINE1 SETBP1 SGCD SGCE SH3D19 SHISA6 SHOC1 SIGLEC11 SLC12A2 SLC16A9 SLC60A2 SLC7A14 SMOC2 SNED1 SOD2 SOX5 SPATA1 SPDYE3 SPDYE5 SPECC1L SPSB1 SRPX2 SRRM2 SSBP3 STK17A STX16 SVIL SYNE2 SYNPO2 SYT1 SYTL4 TACR1 TAFA2 TASOR TASOR2 TCF7L1 TCF7L2 TEAD1 TENM4 THUMPD1 TMEM14B TMSB4X TNXB TPM2 TRIM5 TSBP1 TSHZ2 TSPAN5 TSPAN9 TTC28 TTLL3 TUG1 UBXN8 VSTM4 XAF1 YAP1 ZFPM2 ZNF521 ZNF544 ZNF565 ZNF626 ZNF704 ZNF98
Column: ACEL-25-e70288-s001.xlsx-Old_vs_Middle_down_DEG-Mac_CD163

Genes (695): AAMDC ABCA10 ABCA6 ABCA8 ABCA9 ABI3BP ABL2 ABO ACACB ACBD6 ACSS3 ACYP2 ADD3 ADK AGAP1 AGO3 AKAP10 ALDH1A1 ALPK1 ANAPC16 ANAPC5 ANKIB1 ANKRD26 ANKRD28 ANKRD36 ANKRD36C ANKRD6 ANKS1A AOX1 AP3B1 APPBP2 APPL1 APPL2 ARFGEF2 ARHGAP12 ARHGAP35 ARHGAP44 ARHGEF28 ARHGEF3 ARL15 ARMC8 ARMCX4 ARMH4 ARNT ASAP3 ASH1L ASXL1 ATF7IP ATG7 ATM ATOSA ATP2B4 ATP8A1 ATXN3 ATXN7L1 AUH AVL9 BABAM2 BBS9 BCAS3 BCL2 BCL6 BICRAL BMPR2 BNIP3 BNIP3L BOC BTAF1 BTBD7 C1RL C2CD2 C2CD5 C3 C9orf72 CA5B CACNB2 CALCOCO2 CAPN7 CARMIL1 CAST CBFA2T2 CBLB CCBE1 CCDC66 CCND3 CCNL2 CDC27 CDC42BPA CDK13 CDK19 CDKAL1 CDKL1 CDR2 CEP112 CEP85L CEP95 CFH CFLAR CHIC2 CHPT1 CHST11 CIRBP CKAP5 CLASP2 CLDN11 CLIP1 CLNS1A CLSTN1 CLSTN2 CNTLN COA1 COBLL1 COL4A5 COMMD1 CPLANE1 CPQ CRADD CRBN CREBRF CSGALNACT1 CSNK2A1 CSTPP1 CTDSPL CTDSPL2 CTNND1 CTTN CUL4A CUL5 CYBRD1 CYFIP1 CYP20A1 DARS1 DCAF10 DCLK1 DCN DCP1A DCP2 DDX17 DECR1 DENND2A DENND2B DENND4A DENND4C DENND5B DENND6A DIS3L2 DLG5 DMTF1 DMXL1 DNAAF9 DNAJB14 DNAJC13 DOCK7 DOCK9 DPF3 DPY19L2 DPYD DRC8 DTWD1 DYNC1I1 DYNC2H1 DYNC2LI1 ECE1 ECHDC2 EFEMP1 EGFR EGLN1 ELF2 ELMO1 EMSY ENOSF1 EPB41 EPC1 EPHA6 EPHX1 EPN2 EPS15 EPS15L1 ERI3 ESR1 FAM114A1 FAM133B FAM13A FAM13B FAM168A FAM193B FARS2 FAXDC2 FBLN1 FBN1 FBXL20 FBXL4 FBXL5 FBXO11 FBXO21 FBXO32 FBXW4 FCHO2 FCHSD2 FGD4 FGF7 FHIT FLNB FNBP4 FOCAD FOXN3 FOXP2 FPGS FRMD6 FYN GABPB2 GALK2 GALNT10 GALNT17 GAPVD1 GBF1 GGA2 GGNBP2 GK5 GOLGA8A GOLGA8B GOLM2 GPATCH8 GPBP1L1 GPCPD1 GTF2IRD2B GULP1 GXYLT2 H6PD HACE1 HBP1 HECTD1 HECTD4 HELZ HERPUD1 HGSNAT HIBADH HLF HNRNPD HNRNPH1 HOOK3 HS6ST2 HSDL2 HSPA1A IBTK IFI16 IFT172 IFT88 IMMP2L INPP4B INVS IP6K1 IQGAP1 IREB2 IRS2 ITSN2 JAK1 JAZF1 KANTR KAT2B KAT6B KAZN KCTD3 KDM2A KDM3B KDM5B KIAA0319L KIAA1217 KIAA1328 KIDINS220 KIF13A KIF1B KIZ KLC1 KLF12 KLHDC1 KLHL24 KMT5B KPNA6 KRIT1 L3MBTL4 LAMC1 LARGE1 LATS1 LDB2 LMBRD1 LONP2 LPAR1 LPIN1 LRCH1 LRCH3 LRMDA LRP1 LYPLAL1 LYST MACO1 MAGED1 MAGI2 MAN2A1 MAP3K20 MAP3K3 MAP3K4 MAP3K5 MAPK8IP3 MAST4 MBD2 MBTD1 MBTPS1 MCCC1 MDM4 MEIS1 MEIS2 METTL15 METTL16 MGA MICU1 MICU2 MICU3 MIGA1 MIPOL1 MLLT6 MLXIP MOB3B MON2 MOSMO MTM1 MXI1 MYO1D N4BP2L1 N4BP2L2 NAA25 NAMPT NBEA NCAM1 NCOA1 NDRG1 NDUFAF6 NEGR1 NEMF NFIB NFX1 NHS NINL NIPAL2 NME7 NOD1 NOTCH2 NPAS3 NPEPPS NR3C1 NR3C2 NRK NSMCE2 NSRP1 NT5C2 NUBPL NUMA1 NUMB NUP160 OFD1 OGA OGT OPHN1 ORC4 OSBPL8 OTUD7B OXR1 PAN3 PATJ PAXBP1 PBRM1 PCMTD2 PCNX2 PDCD4 PDCD6IP PDE8A PDGFRA PDGFRB PDSS2 PDZD2 PDZRN3 PER3 PFKFB3 PHACTR4 PHC3 PHF21A PHKB PHYKPL PI4KA PIBF1 PID1 PIK3C2A PIK3C3 PIK3CB PITPNM2 PKD2 PLA2R1 PLCG2 PLCL2 PLD3 PLEKHH2 PLIN5 PLPP3 PLXDC2 PODN POGZ POLK POM121 POU2F1 PPARA PPFIA1 PPIP5K2 PPM1D PPM1H PPP2R3A PPP2R5C PPP3CB PPP3CC PPP4R4 PPP6R2 PRELID2 PRKAG2 PRKAR2A PRKCA PRKCI PRKG1 PRKN PRKRIP1 PRR14L PRRX1 PSEN1 PTBP3 PTEN PTGIS PTPN13 PTPRA PTPRD PTPRS PWWP3B R3HDM2 RAB1A RAB6A RAB7A RABEP1 RABGAP1L RAD9A RAF1 RANBP9 RARRES1 RASGRF2 RASSF8 RBL2 RBM5 RBM6 RBMS3 RBMX RBPJ RC3H1 RCOR3 REPS1 RERE REV3L RFX7 RGS22 RHOQ RHOT1 RICTOR RIN2 RLF RNF111 RNF115 RNF13 RNF130 RNF149 RNF217 RNF24 RNF38 RNPC3 ROBO1 ROR1 RORA RPAP2 RPRD1A RPRD2 RREB1 RSRC1 RSRP1 RUFY2 RUFY3 RUNX1T1 RYK SAFB2 SAMD8 SAT1 SCAPER SCFD1 SCP2 SDCCAG8 SEC24B SEC31A SEC63 SECISBP2 SECISBP2L SEMA3C SENP6 SENP7 SERINC5 SERPINB6 SERPING1 SESTD1 SETBP1 SFMBT2 SGCD SGCZ SGK3 SH3YL1 SHLD2 SIPA1L3 SKIC3 SLC24A3 SLC25A12 SLC25A37 SLC9A9 SLF2 SLMAP SLTM SMAD3 SMG6 SMIM14 SMURF2 SNCAIP SNED1 SNRNP70 SNX1 SNX14 SNX2 SNX29 SNX9 SOBP SOS1 SOS2 SOX5 SP3 SPATA6 SPG11 SPG7 SPIDR SPOP SRGAP2 SRPX2 SRSF4 SRSF5 SRSF7 SSBP2 ST3GAL1 STAG1 STAT5B STAT6 STAU2 STEAP2 STK3 STK33 STX8 STXBP1 STXBP5L SUCLG2 SUCO SUGCT SUMF1 SUN1 SUPT3H SVIL SYNE1 SYNRG SYTL4 TAB2 TAF15 TAF3 TAMM41 TANK TBC1D15 TBC1D19 TBC1D22A TBC1D2B TBC1D4 TBL1X TCF7L1 TENT2 TET2 TFCP2 TFDP2 TGFBR2 THADA TJP1 TMEM132C TMEM87A TMOD1 TMTC2 TNPO3 TNRC18 TNRC6A TNRC6B TNRC6C TNS1 TNXB TOGARAM1 TOM1L2 TP53BP1 TPCN1 TRA2A TRANK1 TRAPPC12 TRAPPC9 TRERF1 TRHDE TRIM2 TRIM24 TRPC1 TRPM7 TSHZ2 TSHZ3 TSPAN9 TTBK2 TTC27 TTLL5 TULP3 UBAP2 UBE2E1 UBE3C UBE4B UBXN2A UIMC1 ULK2 ULK4 UMAD1 UNK USO1 USP32 USP33 USP37 USP40 USP48 USP53 UTRN VGLL4 VPS13C VPS35L VPS41 VPS53 VPS54 VWA8 WASF2 WASHC4 WBP1L WDPCP WDR19 WDR20 WDR27 WDR33 WDR59 WSB1 WTAP WWOX XRN1 XRRA1 XYLT1 YEATS2 ZBTB46 ZC2HC1A ZCCHC14 ZDHHC17 ZER1 ZFX ZHX3 ZKSCAN1 ZMIZ1 ZNF207 ZNF280D ZNF292 ZNF33A ZNF431 ZNF483 ZNF518A ZNF532 ZNF609 ZNF652 ZNF654 ZNF708 ZNF721 ZNF98 ZNRF3 ZRANB2 ZSWIM5 ZXDC ZYG11B
Column: ACEL-25-e70288-s001.xlsx-Old_vs_Young_up_DEG-SC_DCN

Genes (63): ABHD14B AKR1C1 ANKHD1 ARHGAP25 ARSJ ATG9A BKGD BLOC1S6 BMERB1 CALM2 CAPN3 CHERP CHURC1 CNTNAP3 CRIP1 DENND10 EFNA1 ENTREP1 EPHA6 EVI2B FBN3 FXYD6 GCSH GLT8D2 HEXD HOXD8 KBTBD3 LAMA2 LRRC8C MCTP2 MRPS28 MRTFA MSANTD3 NPHP3 PDE10A PIK3CG PLAAT3 PLAG1 PLEKHH3 PLXDC1 POLR2J3 PPP3R1 PSMA6 PWWP3B RASGRF1 RESF1 RHOH SEPTIN7 SHOC1 SIGLEC11 SLC24A2 SLC25A42 TENT5C TMEM132C TMEM14B TOX TSBP1 ZHX1 ZNF177 ZNF221 ZNF410 ZNF544 ZNF655
Column: ACEL-25-e70288-s001.xlsx-Old_vs_Young_up_DEG-GC_ACOXL

Paper: PMC12740089 (part 7 of 10)
